Paper: PMC10257426 (part 3 of 3)
Gene lists read by software from the paper's tables and supplementary files (Rummagene). Names were converted to human gene symbols, whatever the organism studied; row order is not kept.

Column: MOL2-17-1041-s007.xlsx-Pathways_geneset-HALLMARK_UV_RESPONSE_DN
Genes (144): ABCC1, ACVR2A, ADD3, ADGRL2, ADORA2B, AGGF1, AKT3, AMPH, ANXA2, ANXA4, APBB2, ARHGEF9, ATP2B1, ATP2B4, ATP2C1, ATRN, ATRX, ATXN1, BCKDHB, BDNF, BHLHE40, BMPR1A, CACNA1A, CAP2, CAV1, CCN1, CDC42BPA, CDK13, CDKN1B, CDON, CELF2, CITED2, COL11A1, COL1A1, COL1A2, COL3A1, COL5A2, DAB2, DBP, DDAH1, DLC1, DLG1, DMAC2L, DUSP1, DYRK1A, EFEMP1, ERBB2, F3, FBLN5, FHL2, FYN, FZD2, GCNT1, GJA1, GRK5, HAS2, ICA1, ID1, IGF1R, IGFBP5, INPP4B, INSIG1, IRS1, ITGB3, KALRN, KCNMA1, KIT, LAMC1, LDLR, LPAR1, LTBP1, MAGI2, MAP1B, MAP2K5, MAPK14, MET, MGLL, MGMT, MIOS, MMP16, MRPS31, MT1E, MTA1, MYC, NEK7, NFIB, NFKB1, NIPBL, NOTCH2, NR1D2, NR3C1, NRP1, PDGFRB, PDLIM5, PEX14, PHF3, PIAS3, PIK3CD, PIK3R3, PLCB4, PLPP3, PMP22, PPARG, PRDM2, PRKAR2B, PRKCA, PRKCE, PTEN, PTGFR, PTPN21, PTPRM, RASA2, RBPMS, RGS4, RND3, RUNX1, RXRA, SCAF8, SCHIP1, SCN8A, SDC2, SERPINE1, SFMBT1, SIPA1L1, SLC67A1, SLC7A1, SMAD3, SMAD7, SNAI2, SPOP, SRI, SYNE1, SYNJ2, TENT4A, TFPI, TGFBR2, TGFBR3, TJP1, TOGARAM1, VAV2, VLDLR, WDR37, YTHDC1, ZMIZ1

Column: MOL2-17-1041-s007.xlsx-Pathways_geneset-HALLMARK_EPITHELIAL_MESENCHYMAL_TRANSITION
Genes (200): ABI3BP, ACTA2, ADAM12, ANPEP, APLP1, AREG, BASP1, BDNF, BGN, BMP1, CADM1, CALD1, CALU, CAP2, CAPG, CCN1, CCN2, CD44, CD59, CDH11, CDH2, CDH6, COL11A1, COL12A1, COL16A1, COL1A1, COL1A2, COL3A1, COL4A1, COL4A2, COL5A1, COL5A2, COL5A3, COL6A2, COL6A3, COL7A1, COL8A2, COLGALT1, COMP, COPA, CRLF1, CTHRC1, CXCL1, CXCL12, CXCL6, CXCL8, DAB2, DCN, DKK1, DPYSL3, DST, ECM1, ECM2, EDIL3, EFEMP2, ELN, EMP3, ENO2, FAP, FAS, FBLN1, FBLN2, FBLN5, FBN1, FBN2, FERMT2, FGF2, FLNA, FMOD, FN1, FOXC2, FSTL1, FSTL3, FUCA1, FZD8, GADD45A, GADD45B, GAS1, GEM, GJA1, GLIPR1, GPC1, GPX7, GREM1, HTRA1, ID2, IGFBP2, IGFBP3, IGFBP4, IL15, IL32, IL6, INHBA, ITGA2, ITGA5, ITGAV, ITGB1, ITGB3, ITGB5, JUN, LAMA1, LAMA2, LAMA3, LAMC1, LAMC2, LGALS1, LOX, LOXL1, LOXL2, LRP1, LRRC15, LUM, MAGEE1, MATN2, MATN3, MCM7, MEST, MFAP5, MGP, MMP1, MMP14, MMP2, MMP3, MSX1, MXRA5, MYL9, MYLK, NID2, NNMT, NOTCH2, NT5E, NTM, OXTR, P3H1, PCOLCE, PCOLCE2, PDGFRB, PDLIM4, PFN2, PLAUR, PLOD1, PLOD2, PLOD3, PMEPA1, PMP22, POSTN, PPIB, PRRX1, PRSS2, PTHLH, PTX3, PVR, QSOX1, RGS4, RHOB, SAT1, SCG2, SDC1, SDC4, SERPINE1, SERPINE2, SERPINH1, SFRP1, SFRP4, SGCB, SGCD, SGCG, SLC6A8, SLIT2, SLIT3, SNAI2, SNTB1, SPARC, SPOCK1, SPP1, TAGLN, TFPI2, TGFB1, TGFBI, TGFBR3, TGM2, THBS1, THBS2, THY1, TIMP1, TIMP3, TNC, TNFAIP3, TNFRSF11B, TNFRSF12A, TPM1, TPM2, TPM4, VCAM1, VCAN, VEGFA, VEGFC, VIM, WIPF1, WNT5A

Column: MOL2-17-1041-s007.xlsx-Pathways_geneset-HALLMARK_DNA_REPAIR
Genes (150): AAAS, ADA, ADCY6, ADRM1, AGO4, AK1, AK3, ALYREF, APRT, ARL6IP1, BCAM, BCAP31, BOLA2, BRF2, CANT1, CCNO, CDA, CETN2, CLP1, CMPK2, COX17, CSTF3, DAD1, DCTN4, DDB1, DDB2, DGCR8, DGUOK, DUT, EDF1, EIF1B, ELL, ELOA, ERCC1, ERCC2, ERCC3, ERCC4, ERCC5, ERCC8, FEN1, GMPR2, GPX4, GSDME, GTF2A2, GTF2B, GTF2F1, GTF2H1, GTF2H3, GTF2H5, GTF3C5, GUK1, HCLS1, HPRT1, IMPDH2, ITPA, LIG1, MPC2, MPG, MRPL40, NCBP2, NELFB, NELFCD, NELFE, NFX1, NME1, NME3, NME4, NPR2, NT5C, NT5C3A, NUDT21, NUDT9, PCNA, PDE4B, PDE6G, PNP, POLA1, POLA2, POLB, POLD1, POLD3, POLD4, POLE4, POLH, POLL, POLR1C, POLR1D, POLR1H, POLR2A, POLR2C, POLR2D, POLR2E, POLR2F, POLR2G, POLR2H, POLR2I, POLR2J, POLR2K, POLR3C, POLR3GL, POM121, PRIM1, RAD51, RAD52, RAE1, RALA, RBX1, REV3L, RFC2, RFC3, RFC4, RFC5, RNMT, RPA2, RPA3, RRM2B, SAC3D1, SDCBP, SEC61A1, SF3A3, SMAD5, SNAPC4, SNAPC5, SRSF6, SSRP1, STX3, SUPT4H1, SUPT5H, SURF1, TAF10, TAF12, TAF13, TAF1C, TAF6, TAF9, TARBP2, TK2, TMED2, TP53, TSG101, TYMS, UMPS, UPF3B, USP11, VPS28, VPS37B, VPS37D, XPC, ZNF707, ZWINT

Column: MOL2-17-1041-s007.xlsx-Pathways_geneset-HALLMARK_ANDROGEN_RESPONSE
Genes (100): ABCC4, ABHD2, ACSL3, ACTN1, ADAMTS1, ADRM1, AKAP12, AKT1, ALDH1A3, ANKH, APPBP2, ARID5B, AZGP1, B2M, B4GALT1, BMPR1B, CAMKK2, CCND1, CCND3, CDC14B, CDK6, CENPN, DBI, DHCR24, DNAJB9, ELK4, ELL2, ELOVL5, FADS1, FKBP5, GNAI3, GPD1L, GSR, GUCY1A1, H1-0, HERC3, HMGCR, HMGCS1, HOMER2, HPGD, HSD17B14, IDI1, INPP4B, INSIG1, IQGAP2, ITGAV, KLK2, KLK3, KRT19, KRT8, LIFR, LMAN1, MAF, MAK, MAP7, MERTK, MYL12A, NCOA4, NDRG1, NGLY1, NKX3-1, PA2G4, PDLIM5, PGM3, PIAS1, PLPP1, PMEPA1, PTK2B, PTPN21, RAB4A, RPS6KA3, RRP12, SAT1, SCD, SEC24D, SELENOP, SGK1, SLC26A2, SLC38A2, SMS, SORD, SPCS3, SPDEF, SRF, SRP19, STEAP4, STK39, TMEM50A, TMPRSS2, TNFAIP8, TPD52, TSC22D1, UAP1, UBE2I, UBE2J1, VAPA, XRCC5, XRCC6, ZBTB10, ZMIZ1

Column: MOL2-17-1041-s007.xlsx-Pathways_geneset-HALLMARK_TNFA_SIGNALING_VIA_NFKB
Genes (200): ABCA1, ACKR3, AREG, ATF3, ATP2B1, B4GALT1, B4GALT5, BCL2A1, BCL3, BCL6, BHLHE40, BIRC2, BIRC3, BMP2, BTG1, BTG2, BTG3, CCL2, CCL20, CCL4, CCL5, CCN1, CCND1, CCNL1, CCRL2, CD44, CD69, CD80, CD83, CDKN1A, CEBPB, CEBPD, CFLAR, CLCF1, CSF1, CSF2, CXCL1, CXCL10, CXCL11, CXCL2, CXCL3, CXCL6, DENND5A, DNAJB4, DRAM1, DUSP1, DUSP2, DUSP4, DUSP5, EDN1, EFNA1, EGR1, EGR2, EGR3, EHD1, EIF1, ETS2, F2RL1, F3, FJX1, FOS, FOSB, FOSL1, FOSL2, FUT4, G0S2, GADD45A, GADD45B, GCH1, GEM, GFPT2, GPR183, HBEGF, HES1, ICAM1, ICOSLG, ID2, IER2, IER3, IER5, IFIH1, IFIT2, IFNGR2, IL12B, IL15RA, IL18, IL1A, IL1B, IL23A, IL6, IL6ST, IL7R, INHBA, IRF1, IRS2, JAG1, JUN, JUNB, KDM6B, KLF10, KLF2, KLF4, KLF6, KLF9, KYNU, LAMB3, LDLR, LIF, LITAF, MAFF, MAP2K3, MAP3K8, MARCKS, MCL1, MSC, MXD1, MYC, NAMPT, NFAT5, NFE2L2, NFIL3, NFKB1, NFKB2, NFKBIA, NFKBIE, NINJ1, NR4A1, NR4A2, NR4A3, OLR1, PANX1, PDE4B, PDLIM5, PER1, PFKFB3, PHLDA1, PHLDA2, PLAU, PLAUR, PLEK, PLK2, PLPP3, PMEPA1, PNRC1, PPP1R15A, PTGER4, PTGS2, PTPRE, PTX3, RCAN1, REL, RELA, RELB, RHOB, RIGI, RIPK2, RNF19B, SAT1, SDC4, SERPINB2, SERPINB8, SERPINE1, SGK1, SIK1, SLC16A6, SLC2A3, SLC2A6, SMAD3, SNN, SOCS3, SOD2, SPHK1, SPSB1, SQSTM1, STAT5A, TANK, TAP1, TGIF1, TIPARP, TLR2, TNC, TNF, TNFAIP2, TNFAIP3, TNFAIP6, TNFAIP8, TNFRSF9, TNFSF9, TNIP1, TNIP2, TRAF1, TRIB1, TRIP10, TSC22D1, TUBB2A, VEGFA, YRDC, ZBTB10, ZC3H12A, ZFP36

Column: MOL2-17-1041-s007.xlsx-Pathways_geneset-HALLMARK_UV_RESPONSE_UP
Genes (158): ABCB1, ACAA1, AGO2, ALAS1, ALDOA, AMD1, AP2S1, APOM, AQP3, ARRB2, ASNS, ATF3, ATP6V1C1, ATP6V1F, BAK1, BCL2L11, BID, BMP2, BSG, BTG1, BTG2, BTG3, C4BPB, CA2, CASP3, CCK, CCND3, CCNE1, CDC34, CDC5L, CDK2, CDKN1C, CDKN2B, CDO1, CEBPG, CHKA, CHRNA5, CLCN2, CLTB, CNP, COL2A1, CREG1, CTSV, CXCL2, CYB5B, CYB5R1, CYP1A1, DDX21, DGAT1, DLG4, DNAJA1, DNAJB1, E2F5, EIF2S3, EIF5, ENO2, EPCAM, EPHX1, FEN1, FGF18, FKBP4, FMO1, FOS, FOSB, FURIN, GAL, GCH1, GGH, GLS, GPX3, GRINA, GRPEL1, H2AX, HLA-F, HMOX1, HNRNPU, HSPA13, HSPA2, HTR7, HYAL2, ICAM1, IGFBP2, IL6, IL6ST, IRF1, JUNB, KCNH2, KLHDC3, LHX2, LYN, MAOA, MAPK8IP2, MARK2, MGAT1, MMP14, MRPL23, MSX1, NAT1, NFKBIA, NKX2-5, NPTX2, NPTXR, NR4A1, NTRK3, NUP58, NXF1, OLFM1, ONECUT1, PARP2, PDAP1, PDLIM3, PLCL1, POLE3, POLG2, POLR2H, PPAT, PPIF, PPP1R2, PPT1, PRKACA, PRKCD, PRPF3, PSMC3, PTPRD, RAB27A, RASGRP1, RET, RFC4, RHOB, RPN1, RRAD, RXRB, SELENOW, SHOX2, SIGMAR1, SLC25A4, SLC6A12, SLC6A8, SOD2, SPR, SQSTM1, STARD3, STIP1, STK25, SULT1A1, TACR3, TAP1, TARS1, TCHH, TFRC, TGFBRAP1, TMBIM6, TST, TUBA4A, TYRO3, UROD, WIZ, YKT6

Column: MOL2-17-1041-s007.xlsx-Pathways_geneset-HALLMARK_APOPTOSIS
Genes (161): ADD1, AIFM3, ANKH, ANXA1, APP, ATF3, AVPR1A, BAX, BCAP31, BCL10, BCL2L1, BCL2L10, BCL2L11, BCL2L2, BGN, BID, BIK, BIRC3, BMF, BMP2, BNIP3L, BRCA1, BTG2, BTG3, CASP1, CASP2, CASP3, CASP4, CASP6, CASP7, CASP8, CASP9, CAV1, CCNA1, CCND1, CCND2, CD14, CD2, CD38, CD44, CD69, CDC25B, CDK2, CDKN1A, CDKN1B, CFLAR, CLU, CREBBP, CTH, CTNNB1, CYLD, DAP, DAP3, DCN, DDIT3, DFFA, DIABLO, DNAJA1, DNAJC3, DNM1L, DPYD, EBP, EGR3, EMP1, ENO2, ERBB2, ERBB3, EREG, ETF1, F2, F2R, FAS, FASLG, FDXR, FEZ1, GADD45A, GADD45B, GCH1, GNA15, GPX1, GPX3, GPX4, GSN, GSR, GSTM1, GUCY2D, H1-0, HGF, HMGB2, HMOX1, HSPB1, IER3, IFITM3, IFNB1, IFNGR1, IGF2R, IGFBP6, IL18, IL1A, IL1B, IL6, IRF1, ISG20, JUN, KRT18, LEF1, LGALS3, LMNA, LUM, MADD, MCL1, MGMT, MMP2, NEDD9, NEFH, PAK1, PDCD4, PDGFRB, PEA15, PLAT, PLCB2, PLPPR4, PMAIP1, PPP2R5B, PPP3R1, PPT1, PRF1, PSEN1, PSEN2, PTK2, RARA, RELA, RETSAT, RHOB, RHOT2, RNASEL, ROCK1, SAT1, SATB1, SC5D, SLC20A1, SMAD7, SOD1, SOD2, SPTAN1, SQSTM1, TAP1, TGFB2, TGFBR3, TIMP1, TIMP2, TIMP3, TNF, TNFRSF12A, TNFSF10, TOP2A, TSPO, TXNIP, VDAC2, WEE1, XIAP

Column: MOL2-17-1041-s007.xlsx-Pathways_geneset-HALLMARK_ALLOGRAFT_REJECTION
Genes (200): AARS1, ABCE1, ABI1, ACHE, ACVR2A, AKT1, APBB1, B2M, BCAT1, BCL10, BCL3, BRCA1, C2, CAPG, CARTPT, CCL11, CCL13, CCL19, CCL2, CCL22, CCL4, CCL5, CCL7, CCND2, CCND3, CCR1, CCR2, CCR5, CD1D, CD2, CD247, CD28, CD3D, CD3E, CD3G, CD4, CD40, CD40LG, CD47, CD7, CD74, CD79A, CD80, CD86, CD8A, CD8B, CD96, CDKN2A, CFP, CRTAM, CSF1, CSK, CTSS, CXCL13, CXCL9, CXCR3, DARS1, DEGS1, DYRK3, EGFR, EIF3A, EIF3D, EIF3J, EIF4G3, EIF5A, ELANE, ELF4, EREG, ETS1, F2, F2R, FAS, FASLG, FCGR2B, FGR, FLNA, FYB1, GALNT1, GBP2, GCNT1, GLMN, GPR65, GZMA, GZMB, HCLS1, HDAC9, HIF1A, HLA-A, HLA-DMA, HLA-DMB, HLA-DOA, HLA-DOB, HLA-DQA1, HLA-DRA, HLA-E, HLA-G, ICAM1, ICOSLG, IFNAR2, IFNG, IFNGR1, IFNGR2, IGSF6, IKBKB, IL10, IL11, IL12A, IL12B, IL12RB1, IL13, IL15, IL16, IL18, IL18RAP, IL1B, IL2, IL27RA, IL2RA, IL2RB, IL2RG, IL4, IL4R, IL6, IL7, IL9, INHBA, INHBB, IRF4, IRF7, IRF8, ITGAL, ITGB2, ITK, JAK2, KLRD1, KRT1, LCK, LCP2, LIF, LTB, LY75, LY86, LYN, MAP3K7, MAP4K1, MBL2, MMP9, MRPL3, MTIF2, NCF4, NCK1, NCR1, NLRP3, NME1, NOS2, NPM1, PF4, PRF1, PRKCB, PRKCG, PSMB10, PTPN6, PTPRC, RARS1, RIPK2, RPL39, RPL3L, RPL9, RPS19, RPS3A, RPS9, SIT1, SOCS1, SOCS5, SPI1, SRGN, ST8SIA4, STAB1, STAT1, STAT4, TAP1, TAP2, TAPBP, TGFB1, TGFB2, THY1, TIMP1, TLR1, TLR2, TLR3, TLR6, TNF, TPD52, TRAF2, TRAT1, UBE2D1, UBE2N, WARS1, WAS, ZAP70

Column: MOL2-17-1041-s007.xlsx-Pathways_geneset-HALLMARK_PROTEIN_SECRETION
Genes (96): ABCA1, ADAM10, ANP32E, AP1G1, AP2B1, AP2M1, AP2S1, AP3B1, AP3S1, ARCN1, ARF1, ARFGAP3, ARFGEF1, ARFGEF2, ARFIP1, ATP1A1, ATP6V1B1, ATP6V1H, ATP7A, BET1, BNIP3, CAV2, CD63, CLCN3, CLN5, CLTA, CLTC, COG2, COPB1, COPB2, COPE, CTSC, DNM1L, DOP1A, DST, EGFR, ERGIC3, GALC, GBF1, GLA, GNAS, GOLGA4, GOSR2, ICA1, IGF2R, KIF1B, KRT18, LAMP2, LMAN1, M6PR, MAPK1, MON2, NAPA, NAPG, OCRL, PAM, PPT1, RAB14, RAB22A, RAB2A, RAB5A, RAB9A, RER1, RPS6KA3, SCAMP1, SCAMP3, SCRN1, SEC22B, SEC24D, SEC31A, SGMS1, SH3GL2, SNAP23, SNX2, SOD1, SSPN, STAM, STX12, STX16, STX7, TMED10, TMED2, TMX1, TOM1L1, TPD52, TSG101, TSPAN8, USO1, VAMP3, VAMP4, VAMP7, VPS45, VPS4B, YIPF6, YKT6, ZW10

Column: MOL2-17-1041-s007.xlsx-Pathways_geneset-HALLMARK_UNFOLDED_PROTEIN_RESPONSE
Genes (113): ALDH18A1, ARFGAP1, ASNS, ATF3, ATF4, ATF6, ATP6V0D1, BAG3, BANF1, CALR, CCL2, CEBPB, CEBPG, CHAC1, CKS1B, CNOT2, CNOT4, CNOT6, CXXC1, DCP1A, DCP2, DCTN1, DDIT4, DDX10, DKC1, DNAJA4, DNAJB9, DNAJC3, EDC4, EDEM1, EEF2, EIF2AK3, EIF2S1, EIF4A1, EIF4A2, EIF4A3, EIF4E, EIF4EBP1, EIF4G1, ERN1, ERO1A, EXOC2, EXOSC1, EXOSC10, EXOSC2, EXOSC4, EXOSC5, EXOSC9, FKBP14, FUS, GEMIN4, GOSR2, H2AX, HERPUD1, HSP90B1, HSPA5, HSPA9, HYOU1, IARS1, IFIT1, IGFBP1, IMP3, KDELR3, KHSRP, KIF5B, LSM1, LSM4, MTHFD2, MTREX, NABP1, NFYA, NFYB, NHP2, NOLC1, NOP14, NOP56, NPM1, PAIP1, PARN, PDIA5, PDIA6, POP4, PREB, PSAT1, RPS14, RRP9, SDAD1, SEC11A, SEC31A, SERP1, SHC1, SKIC3, SLC1A4, SLC30A5, SLC7A5, SPCS1, SPCS3, SRPRA, SRPRB, SSR1, STC2, TARS1, TATDN2, TSPYL2, TUBB2A, VEGFA, WFS1, WIPI1, XBP1, XPOT, YIF1A, YWHAZ, ZBTB17

Column: MOL2-17-1041-s007.xlsx-Pathways_geneset-HALLMARK_WNT_BETA_CATENIN_SIGNALING
Genes (42): ADAM17, AXIN1, AXIN2, CCND2, CSNK1E, CTNNB1, CUL1, DKK1, DKK4, DLL1, DVL2, FRAT1, FZD1, FZD8, GNAI1, HDAC11, HDAC2, HDAC5, HEY1, HEY2, JAG1, JAG2, KAT2A, LEF1, MAML1, MYC, NCOR2, NCSTN, NKD1, NOTCH1, NOTCH4, NUMB, PPARD, PSEN2, PTCH1, RBPJ, SKP2, TCF7, TP53, WNT1, WNT5B, WNT6

Column: MOL2-17-1041-s007.xlsx-Pathways_geneset-HALLMARK_INFLAMMATORY_RESPONSE
Genes (200): ABCA1, ABI1, ACVR1B, ACVR2A, ADGRE1, ADM, ADORA2B, ADRM1, AHR, APLNR, AQP9, ATP2A2, ATP2B1, ATP2C1, AXL, BDKRB1, BEST1, BST2, BTG2, C3AR1, C5AR1, CALCRL, CCL17, CCL2, CCL20, CCL22, CCL24, CCL5, CCL7, CCR7, CCRL2, CD14, CD40, CD48, CD55, CD69, CD70, CD82, CDKN1A, CHST2, CLEC5A, CMKLR1, CSF1, CSF3, CSF3R, CX3CL1, CXCL10, CXCL11, CXCL6, CXCL8, CXCL9, CXCR6, CYBB, DCBLD2, EBI3, EDN1, EIF2AK2, EMP3, EREG, F3, FFAR2, FPR1, FZD5, GABBR1, GCH1, GNA15, GNAI3, GP1BA, GPC3, GPR132, GPR183, HAS2, HBEGF, HIF1A, HPN, HRH1, ICAM1, ICAM4, ICOSLG, IFITM1, IFNAR1, IFNGR2, IL10, IL10RA, IL12B, IL15, IL15RA, IL18, IL18R1, IL18RAP, IL1A, IL1B, IL1R1, IL2RB, IL4R, IL6, IL7R, INHBA, IRAK2, IRF1, IRF7, ITGA5, ITGB3, ITGB8, KCNA3, KCNJ2, KCNMB2, KIF1B, KLF6, LAMP3, LCK, LCP2, LDLR, LIF, LPAR1, LTA, LY6E, LYN, MARCO, MEFV, MEP1A, MET, MMP14, MSR1, MXD1, MYC, NAMPT, NDP, NFKB1, NFKBIA, NLRP3, NMI, NMUR1, NOD2, NPFFR2, OLR1, OPRK1, OSM, OSMR, P2RX4, P2RX7, P2RY2, PCDH7, PDE4B, PDPN, PIK3R5, PLAUR, PROK2, PSEN1, PTAFR, PTGER2, PTGER4, PTGIR, PTPRE, PVR, RAF1, RASGRP1, RELA, RGS1, RGS16, RHOG, RIPK2, RNF144B, ROS1, RTP4, SCARF1, SCN1B, SELE, SELENOS, SELL, SEMA4D, SERPINE1, SGMS2, SLAMF1, SLC11A2, SLC1A2, SLC28A2, SLC31A1, SLC31A2, SLC4A4, SLC7A1, SLC7A2, SPHK1, SRI, STAB1, TACR1, TACR3, TAPBP, TIMP1, TLR1, TLR2, TLR3, TNFAIP6, TNFRSF1B, TNFRSF9, TNFSF10, TNFSF15, TNFSF9, TPBG, VIP

Column: MOL2-17-1041-s007.xlsx-Pathways_geneset-HALLMARK_FATTY_ACID_METABOLISM
Genes (157): AADAT, ACAA1, ACAA2, ACADL, ACADM, ACADS, ACADVL, ACAT2, ACO2, ACOT2, ACOT8, ACOX1, ACSL1, ACSL4, ACSL5, ACSM3, ACSS1, ADH1C, ADH7, ADIPOR2, ADSL, ALAD, ALDH1A1, ALDH3A1, ALDH3A2, ALDH9A1, ALDOA, AOC3, APEX1, AQP7, AUH, BCKDHB, BLVRA, BMPR1B, BPHL, CA2, CA4, CA6, CBR1, CBR3, CD1D, CD36, CEL, CIDEA, CPOX, CPT1A, CPT2, CRAT, CRYZ, CYP1A1, CYP4A11, CYP4A22, D2HGDH, DECR1, DHCR24, DLD, DLST, ECH1, ECHS1, ECI1, ECI2, EHHADH, ELOVL5, ENO2, ENO3, EPHX1, ERP29, ETFDH, FABP1, FABP2, FASN, FH, FMO1, G0S2, GABARAPL1, GAD2, GAPDHS, GCDH, GLUL, GPD1, GPD2, GRHPR, GSTZ1, H2AZ1, HADH, HADHB, HAO2, HCCS, HIBCH, HMGCL, HMGCS1, HMGCS2, HPGD, HSD17B10, HSD17B11, HSD17B4, HSD17B7, HSDL2, HSP90AA1, HSPH1, IDH1, IDH3B, IDH3G, IDI1, IL4I1, INMT, KMT5A, LDHA, LGALS1, LTC4S, MAOA, MCEE, MDH1, MDH2, ME1, METAP1, MGLL, MIF, MIX23, MLYCD, NBN, NCAPH2, NSDHL, NTHL1, ODC1, OSTC, PCBD1, PDHA1, PDHB, PPARA, PRDX6, PSME1, PTPRG, PTS, RAP1GDS1, RDH11, RDH16, REEP6, RETSAT, S100A10, SDHA, SDHC, SDHD, SERINC1, SLC22A5, SMS, SUCLA2, SUCLG1, SUCLG2, TDO2, TP53INP2, UBE2L6, UGDH, UROD, UROS, VNN1, YWHAH

Column: MOL2-17-1041-s007.xlsx-Pathways_geneset-HALLMARK_MITOTIC_SPINDLE
Genes (199): ABI1, ABL1, ABR, ACTN4, AKAP13, ALMS1, ALS2, ANLN, APC, ARAP3, ARF6, ARFGEF1, ARFIP2, ARHGAP10, ARHGAP27, ARHGAP29, ARHGAP4, ARHGAP5, ARHGDIA, ARHGEF11, ARHGEF12, ARHGEF2, ARHGEF3, ARHGEF7, ARL8A, ATG4B, AURKA, BCAR1, BCL2L11, BCR, BIN1, BIRC5, BRCA2, BUB1, CAPZB, CCDC88A, CCNB2, CD2AP, CDC27, CDC42, CDC42BPA, CDC42EP1, CDC42EP2, CDC42EP4, CDK1, CDK5RAP2, CENPE, CENPF, CEP131, CEP192, CEP250, CEP57, CEP72, CKAP5, CLASP1, CLIP1, CLIP2, CNTRL, CNTROB, CPAP, CSNK1D, CTTN, CYTH2, DLG1, DLGAP5, DOCK2, DOCK4, DST, DYNC1H1, DYNLL2, ECT2, EPB41, EPB41L2, ESPL1, EZR, FARP1, FBXO5, FGD4, FGD6, FLNA, FLNB, FSCN1, GEMIN4, GSN, HDAC6, HOOK3, INCENP, ITSN1, KATNA1, KATNB1, KIF11, KIF15, KIF1B, KIF20B, KIF22, KIF23, KIF2C, KIF3B, KIF3C, KIF4A, KIF5B, KIFAP3, KLC1, KNTC1, KPTN, LATS1, LLGL1, LMNB1, LRPPRC, MAP1S, MAP3K11, MAPRE1, MARCKS, MARK4, MID1, MID1IP1, MYH10, MYH9, MYO1E, MYO9B, NCK1, NCK2, NDC80, NEDD9, NEK2, NET1, NF1, NIN, NOTCH2, NUMA1, NUSAP1, OPHN1, PAFAH1B1, PALLD, PCGF5, PCM1, PCNT, PDLIM5, PIF1, PKD2, PLEKHG2, PLK1, PPP4R2, PRC1, PREX1, PXN, RAB3GAP1, RABGAP1, RACGAP1, RALBP1, RANBP9, RAPGEF5, RAPGEF6, RASA1, RASA2, RASAL2, RFC1, RHOF, RHOT2, RICTOR, ROCK1, SAC3D1, SASS6, SEPTIN9, SHROOM1, SHROOM2, SMC1A, SMC3, SMC4, SORBS2, SOS1, SPTAN1, SPTBN1, SSH2, STAU1, STK38L, SUN2, SYNPO, TAOK2, TBCD, TIAM1, TLK1, TOP2A, TPX2, TRIO, TSC1, TTK, TUBA4A, TUBD1, TUBGCP2, TUBGCP3, TUBGCP5, TUBGCP6, UXT, VCL, WASF1, WASF2, WASL, YWHAE

Column: MOL2-17-1041-s007.xlsx-Pathways_geneset-HALLMARK_HEME_METABOLISM
Genes (198): ABCB6, ABCG2, ACKR1, ACP5, ACSL6, ADD1, ADD2, ADIPOR1, AGPAT4, AHSP, ALAD, ALAS2, ALDH1L1, ALDH6A1, ANK1, AQP3, ARHGEF12, ARL2BP, ASNS, ATG4A, ATP6V0A1, BACH1, BCAM, BLVRA, BLVRB, BMP2K, BNIP3L, BPGM, BSG, BTG2, BTRC, C3, CA1, CA2, CAST, CAT, CCDC28A, CCND3, CDC27, CDR2, CIRSR, CLCN3, CLIC2, CPOX, CTNS, CTSB, CTSE, DAAM1, DCAF10, DCAF11, DCUN1D1, DMTN, E2F2, EIF2AK1, ELL2, ENDOD1, EPB41, EPB42, EPOR, ERMAP, EZH1, FBXO34, FBXO7, FBXO9, FECH, FN3K, FOXJ2, FOXO3, FTCD, GAPVD1, GATA1, GCLC, GCLM, GDE1, GLRX5, GMPS, GYPA, GYPB, GYPC, GYPE, H1-0, H4C3, HAGH, HBB, HBD, HBQ1, HBZ, HDGF, HEBP1, HMBS, HTATIP2, HTRA2, ICAM4, IGSF3, ISCA1, KAT2B, KDM7A, KEL, KHNYN, KLF1, KLF3, LAMP2, LMO2, LPIN2, LRP10, MAP2K3, MARCHF2, MARCHF8, MARK3, MBOAT2, MFHAS1, MGST3, MINPP1, MKRN1, MOCOS, MOSPD1, MPP1, MXI1, MYL4, NARF, NCOA4, NEK7, NFE2, NFE2L1, NNT, NR3C1, NUDT4, OPTN, OSBP2, P4HA2, PC, PDZK1IP1, PGLS, PICALM, PIGQ, PPOX, PPP2R5B, PRDX2, PSMD9, RAD23A, RANBP10, RAP1GAP, RBM38, RBM5, RCL1, RHAG, RHCE, RHD, RIOK3, RNF123, RNF19A, SDCBP, SEC14L1, SELENBP1, SIDT2, SLC10A3, SLC11A2, SLC22A4, SLC25A37, SLC25A38, SLC2A1, SLC30A1, SLC30A10, SLC4A1, SLC66A2, SLC6A8, SLC6A9, SLC7A11, SMOX, SNCA, SPTA1, SPTB, SYNJ1, TAL1, TCEA1, TENT5C, TFDP2, TFRC, TMCC2, TMEM9B, TNRC6B, TNS1, TOP1, TRAK2, TRIM10, TRIM58, TSPAN5, TSPO2, TYR, UBAC1, UCP2, UROD, UROS, USP15, VEZF1, XK, XPO7, YPEL5

Column: MOL2-17-1041-s007.xlsx-Pathways_geneset-HALLMARK_SPERMATOGENESIS
Genes (135): ACE, ACKR5, ACRBP, ACRV1, ACTL7B, ADAD1, ADAM2, ADCYAP1, AGFG1, AKAP4, ALOX15, ARL4A, ART3, AURKA, BRAF, BUB1, CAMK4, CCNA1, CCNB2, CCT6B, CDK1, CDKN3, CFTR, CHFR, CHRM4, CLGN, CLPB, CLVS1, CNIH2, COIL, CRISP2, CSNK2A2, CST8, DBF4, DCC, DDX25, DDX4, DMC1, DMRT1, DNAJB8, DPEP3, ELOVL3, EZH2, GAD1, GAPDHS, GFI1, GMCL1, GRM8, GSG1, GSTM3, H1-6, HBZ, HOXB1, HSPA1L, HSPA2, HSPA4L, HTR5A, IDE, IFT88, IL12RB2, IL13RA2, IP6K1, JAM3, KIF2C, LDHC, LPIN1, MAP7, MAST2, MEP1B, MLF1, MLLT10, MTNR1A, MTOR, NAA11, NCAPH, NEFH, NEK2, NF2, NOS1, NPHP1, NPY5R, OAZ3, ODF1, PACRG, PAPOLB, PARP2, PCSK1N, PCSK4, PDHA2, PEBP1, PGK2, PGS1, PHF7, PHKG2, PIAS2, POMC, PRKAR2A, PRM2, PSMG1, RAD17, RFC4, RPL39L, SCG3, SCG5, SEPTIN4, SHE, SIRT1, SLC12A2, SLC2A5, SNAP91, SPATA6, SPMAP2, STAM2, STRBP, SYCP1, TALDO1, TCP11, TEKT2, TKTL1, TLE4, TNNI3, TNP1, TNP2, TOPBP1, TSN, TSSK2, TTK, TUBA3C, TULP2, VDAC3, YBX2, ZC2HC1C, ZC3H14, ZNRF4, ZPBP

Column: MOL2-17-1041-s007.xlsx-EMT_geneset-Mesenchymal_genes
Genes (169): AKAP12, AKT3, ANGPTL2, ANK2, AP1S2, ASPN, AXL, BGN, BICC1, BNC2, C1R, C1S, C1orf54, CALD1, CAV1, CAVIN1, CCL2, CCL8, CD163, CDH11, CDH2, CDK14, CEP170, CHN1, CHRDL1, CLEC2B, CLIC4, COL14A1, COL15A1, COL5A2, COL6A1, COL6A2, COLEC12, CRISPLD2, CRYAB, CSF2RB, CSRP2, CTSK, CXCL12, CXCL13, CXCR4, CYP1B1, DCN, DDR2, DPT, DPYSL3, DSE, ECM2, EFEMP1, EFEMP2, EMP3, ENPP2, EVI2A, F13A1, FAP, FBLN1, FBN1, FERMT2, FGL2, FHL1, FLI1, FLRT2, FN1, FSTL1, FXYD6, FYN, GAS1, GEM, GFPT2, GIMAP4, GIMAP6, GLIPR1, GLYR1, GNG11, GPM6B, GREM1, GUCY1B1, GZMK, HEG1, IFFO1, IGF1, IGFBP5, IL10RA, ISLR, ITM2A, JAM2, JAM3, JCAD, KCNJ8, LHFPL6, LOX, LY96, MAF, MAFB, MAP1B, MEOX2, MFAP4, MMP2, MOXD1, MPDZ, MRC1, MS4A4A, MS4A6A, MYH10, MYL9, MYLK, NAP1L3, NR3C1, NUAK1, OLFML2B, OLFML3, PALM2AKAP2, PCOLCE, PDGFC, PDZRN3, PLEKHO1, PLN, PLXNC1, PMP22, PTGDS, PTGIS, PTPRC, PTX3, QKI, RARRES2, RECK, RGS2, RUNX1T1, SACS, SAMSN1, SDC2, SERPINF1, SERPING1, SFRP1, SFRP4, SLC2A3, SLIT2, SNAI2, SOBP, SPARC, SPARCL1, SPOCK1, SRGN, SRPX, STON1, SYNE1, SYNE3, SYNM, SYT11, TAGLN, TCF4, TNC, TNS1, TPM2, TRPC1, TUBA1A, TUBB6, TWIST1, UCHL1, VCAM1, VCAN, VIM, VSIG4, WIPF1, WWTR1, ZCCHC24, ZEB1, ZEB2, ZFPM2

Column: MOL2-17-1041-s007.xlsx-EMT_geneset-Epithelial_genes
Genes (65): ABCC3, ABHD11, ADGRG1, AKR1B10, ARHGAP32, AZGP1, BCAS1, BIK, BSPRY, CD2AP, CORO2A, CYB561, DHCR24, DSG2, DSP, EPN3, EPS8L2, EXPH5, EZR, F11R, FAM174B, FGFR3, FUT2, FUT3, GALE, GALNT7, GDF15, GMDS, GRHL2, HDHD3, IL20RA, IRF6, LRRC1, MANSC1, MISP, MST1R, MYO6, OCLN, PGCKA1, PHLDA2, PKP3, PLLP, PPL, PSCA, PTPRF, RAPGEFL1, SDC4, SH3YL1, SLC16A5, SLC35A3, SLC67A1, SORD, SPAG1, STAP2, STYK1, SYNGR2, TJP2, TOB1, TOM1L1, TPD52, TRPM4, TSPAN8, TUFT1, VAMP8, VAV3
